Paper: PMC13734901
Source: Rummagene, which extracts columns of genes from supplementary tables. Genes are given as human symbols even where the study used another organism, and not in the table's order.

Column: mmc1.docx-0-Name
Genes (9): ADAMTS1, ADAMTS5, IL6, LAMP2, MAP1LC3A, MAPK8, MMP13, MMP3, MT-CO2
